Paper: PMC11192077
Source: Rummagene, which extracts columns of genes from supplementary tables. Genes are given as human symbols even where the study used another organism, and not in the table's order.

Column: sciadv.ado1583_sm.pdf-14-Target_gene
Genes (7): DBH, MOXD1, NOTCH1, PHOX2A, PHOX2B, PRRX1, SNAI2
